Paper: PMC6132178
Source: Rummagene, which extracts columns of genes from supplementary tables. Genes are given as human symbols even where the study used another organism, and not in the table's order.

Column: mmc1.docx-0-Symbol
Caption: Supplementary material
Genes (150): IFIT5, MIA, ARHGEF2, HIPK2, SIX1, AIFM2, SESN2, RGMB, GRIN2D, ARMCX2, SMCR8, FOXJ2, HSPA1B, PHGDH, PLEKHA5, R3HDM2, KIF20A, BAZ2A, LCMT2, CPA5, LGR4, MXD1, PCF11, MAP3K8, BANP, ANKRD11, GAS1, H1-0, ABL1, TMEM268, RHEBL1, FOXI1, SLC13A4, NPIPB5, AGR2, SMG5, COQ10A, LURAP1L, PPP1R3C, TET1, TRIM16, TNFSF9, CHAC1, TUBE1, SLC36A1, RASL11A, ASNS, ELK1, HMOX1, KRT23, NCALD, CLN8, ZFAND3, RARB, CDH10, PCDH18, ERAP2, MYCL, ZNF594, IGFN1, FOSL1, TRIB1, IMP3, PRKCE, MR1, VAV3, SLITRK4, POP1, MEF2D, CREBBP, SLC7A1, SAMD4B, CITED2, ALDH1L2, MICB, DNAJB1, DGCR8, CTPS2, SLFN11, NREP, PARP9, TAS2R5, HCAR1, SOX4, HDAC4, CCN6, NUPR1, STK40, NFKBIA, EP300, GDF15, CDC25C, C22orf23, MYLIP, SLC1A4, SNX32, MMP14, AOC2, SSBP2, NAT1, MCC, HAS2, RAB39B, SHC1, HES1, FASTKD5, ST3GAL2, ADM2, TFE3, H1-1, GBP1, BLID, APOBEC2, TRIB3, TENT5A, ARID1A, SLC7A11, NHSL1, GRB10, COXFA4L2, AGO2, RUBCN, XBP1, NR2C1, TAS1R3, LPAR6, ZNF33B, BAG3, PTGFR, TMC5, HSPA1A, COL6A1, BAMBI, LYN, ZNF625, HRH1, ARHGEF3, SYNM, NXF1, ID2, EID3, NDP, MECP2, GPRC5D, SRXN1, ATXN2L, USP21, PSPH, NEDD4L, TXNRD1

Column: mmc1.docx-1-Symbol
Caption: Supplementary material
Genes (21): STC2, RHOV, FAM43A, AKR1C2, EGR1, HSPA5, CITED2, SLC7A11, HES1, THBS1, GCLC, ZNF750, PLAU, IER5, TXNRD1, SRXN1, GCLM, DDIT4, NRARP, TRIM16, ZBTB21

Column: mmc1.docx-2-Symbol
Caption: Supplementary material
Genes (22): HSPH1, PSPH, GCLC, TRIM16, DNAJB4, NIBAN1, SLC7A11, FECH, BTG2, DNAJB1, PTGR1, HMOX1, HSPA6, SRXN1, UGT1A6, P4HA2, GPX8, ASNS, RIT1, AKR1C2, GCLM, TXNRD1
